Paper: PMC7999985
Source: Rummagene, which extracts columns of genes from supplementary tables. Genes are given as human symbols even where the study used another organism, and not in the table's order.

Column: diagnostics-11-00471.nxml--Unnamed_0
Caption: Endometrial gene expression profile showed significant differences in women with CE compared to controls (**Table 2**)  Endometrial gene expression profile in chronic endometritis (CE) women and in controls. U-Mann Whitney test results. * Statistically significantFull NameIL12AIFNGTGFB1TNFVEGFAVEGF BVEGF CEGFCDC2CDC2 vaCCND3CCNB1TP73TP73LBAXBAX va
Genes (11): BAX, CCNB1, CCND3, EGF, IFNG, IL12A, TGFB1, TNF, TP63, TP73, VEGFA
